Paper: PMC12610142
Gene lists read by software from the paper's tables and supplementary files (Rummagene). Names were converted to human gene symbols, whatever the organism studied; row order is not kept.

Column: cells-14-01743.nxml-Table_1-Substrate
Genes (15): CREB1, CTCF, FOXP3, IRF5, LYN, MAVS, RIPK3, RPS6KB1, SAMHD1, SMC1A, SMC3, STAT1, STING1, UBXN1, YY1
